Paper: PMC4793219
Source: Rummagene, which extracts columns of genes from supplementary tables. Genes are given as human symbols even where the study used another organism, and not in the table's order.

Column: srep23226-s4.xls-output_genelist2matrix_txt-Annotation
Caption: Supplementary Dataset 3
Genes (1582): CTSC, CHURC1, ZNF33A, ZNF529, MYO10, GLTP, BCLAF3, CFAP97, CHID1, ZNF548, NSUN4, EXOG, GM2A, LY75-CD302, EIF2AK2, TAF11, MGAT4A, MSH3, PCDHB9, PPM1K, TMT1A, RPP14, GPKOW, GON4L, TRIM45, BCAT1, POGLUT3, ZNF611, EHD4, GPR37L1, CYP51A1, TMEM119, LRIG2, SLC19A3, PHC3, SNRPD3, TMEM127, CHMP4C, PEX26, RPL34, ZYG11A, UBE2B, ABL2, WHAMM, IAPP, PTPN18, POFUT1, DCLRE1C, MCPH1, POU2AF1, ZBTB8A, SGPP1, ZBTB42, SPAG9, HIF3A, ACBD7, FAHD1, CDK19, RNF213, POMK, RPL7L1, PARD6G, RMI1, TRIM72, GRB2, FLCN, RNF216, UBXN2A, TNFRSF9, IBA57, SUV39H2, TRIM56, MAN1A1, SLC26A2, SCN11A, PRKCA, SFXN2, XPR1, CA5B, RBMS2, EIF4E, HUS1, PARP14, WIPF2, ARPP19, TOR1B, BKGD, RIGI, ZNF275, TGFBRAP1, SZT2, RBM48, TRIM5, ZNF429, IPO9, SSR1, ZNF709, PHAX, ZNF530, DIS3L, SLC66A1, TIMELESS, UGGT2, GINM1, MUC20, ZNF514, MYORG, ZNF28, COX20, CLMP, TUBGCP4, ZNF844, EPB41L4A, DNAL1, STKLD1, FCF1, MRPL30, NR2C1, RNFT2, ZC3H7B, ARLN, ZNF490, CAVIN1, BPHL, SMIM12, COA7, UVSSA, ARSA, TAF1D, TRAF5, MARVELD3, PTCD3, GPR4, ZNF71, VEZF1, GOLGA3, ERAP2, TNFRSF1B, MALT1, NT5C2, SLC17A5, GAS7, SMIM11, CSAD, SDC3, SPN, GDPD1, RBBP4, CCR4, TAF8, TMEM40, TMC5, ZNF208, KRABD2, SHCBP1, COBLL1, ZNF776, C19orf12, STX2, SBSPON, TSSK6, SNX27, ZNF850, RBPMS, KLHL8, ATP6V1C1, CAMKK1, F11R, COG7, SPC24, TRAF6, GSPT1, ISG20L2, C14orf119, CYP1A2, ANKRD36B, VMAC, ZNF765, ZNF320, BRCA2, ODR4, FHL2, SNAPC1, GABPB2, DNAJC24, MICA, P2RX7, RALGAPA2, LMX1B, INIP, CARD6, ORC6, LAMP2, NUDT4, MAST3, FEZ1, ZNF333, MINDY1, LIMS1, ZDHHC20, UST, FAM20B, RPH3AL, TRIM59, CASP6, XAF1, GPI, PDK1, TACC1, PRPF4, TRIM14, MRPS16, ICE2, ZNF674, GJC1, RFFL, POLR2E, HUNK, COX6C, CTSB, KCTD20, SCAI, SCD, SLC28A2, APPL1, CCDC117, TMEM184C, ZXDC, MRTFB, ZNF747, C2orf69, GBGT1, NHEJ1, ALDH7A1, MEX3A, LARS1, UBOX5, TRIM58, IL10RB, SAMD8, MCRIP1, YIPF4, HFE, PTGR2, POPDC1, PLSCR3, NUDT19, CAND1, NSUN3, LRRC57, NCBP1, KLRD1, ECE1, TMEM41A, DTX3L, DENND4C, GOLPH3L, COLGALT1, MRPS17, HSDL2, NPTXR, DCAF10, GRSF1, XPNPEP3, CPM, EXOC8, PXMP4, WDR12, CSNK2B, PANK2, FAM177A1, PAICS, ZNF273, SPRYD4, EXOSC6, TRUB2, MRPL57, TMEM14B, MAST4, PRR11, RBM43, NOL9, LATS1, GNAL, MPV17, ZNF107, ADORA2B, TMEM120B, TMED4, ZNF549, EMP2, IL21R, NUGGC, ALKBH4, SDHD, RAB2B, AJUBA, NMNAT1, ZFP90, SF3B3, SEC16A, RFC2, TMEM154, FOXK1, SKA1, RPS24, INTS7, LYZ, ZNF639, GNPTAB, BRI3BP, STX16, CLCC1, KIF13A, NUP43, ZNF331, SGK1, PCDHB16, MICOS10, AASS, DRC8, MAGT1, TMEM87A, LOC391322, DEGS1, CDC27, AFG2A, ARL16, ICMT, AUNIP, RIPPLY3, BCL2L15, CD74, LIX1L, C3orf62, PMM1, AHR, MRM2, MRTO4, SLC35B4, RPS23, EIF2S3, ZNF587, MKLN1, MAP7D3, TIGD6, BTN3A2, BLOC1S5, BFAR, CD209, DUSP18, ARSG, FAM114A1, LIN54, PDAP1, LRRC2, ZBTB24, MTMR12, HNRNPA3, SLC30A4, POLR1E, ZBTB3, ZYG11B, PANK3, ZNF394, DNAJC28, TNS4, ARL10, NRIP3, MPHOSPH8, RRM2, HSD17B1, ZNF682, C2CD4A, TNKS, CLHC1, EIF2B1, PPP1R12B, EIF3M, ZFP37, PECR, C5AR1, OTULINL, MLXIP, TOX4, ZBED8L, KANK2, RAB37, GPR157, DDI2, LONP2, CIAO1, MMACHC, ST3GAL2, C9orf78, METTL16, XPOT, XRCC2, MCC, CHD3, FUT2, HILPDA, RPL37A, TXNDC15, GPR12, HERPUD2, MRPS27, GTF2H2, ADA2, ISCA1, CLPX, VPS4B, SDE2, DCTN5, SERINC1, NCLN, SCARB2, CPSF2, TUFT1, TMEM97, OGFOD3, ZNF160, MACC1, UBXN7, ZNF669, ZNF726, APAF1, QRSL1, GMEB1, SLC35F6, LRRC58, HAUS5, KCNJ5, NOS1, ACADSB, RRAGD, RNF115, ZNF578, MOB4, KLHL11, ABHD18, POLA2, ENPP6, ORC1, KLF8, CC2D1B, LNX2, SIK2, ASXL1, ZNF808, DFFA, ENTPD1, ATG12, PDSS2, MEGF9, KIF1B, SEC14L5, AP4S1, SNX1, SLC6A20, ZNF829, ALDH16A1, ITPRIPL2, PEX2, GTF3C4, PGM2L1, MICALL1, DENND1A, ULK1, GEMIN8, PFAS, GGA2, GTF2H3, TIPE1, METTL8, VPS41, TIPE3, IFNAR2, MAVS, SERF1A, CHRNA5, ECT2L, ZNF506, KIAA0930, ATG10, SURF4, AGMAT, SGTB, POU2F1, TMF1, SNTB2, NABP2, MPI, MXRA7, PLA2R1, DPY19L4, PDZD8, ABHD15, ABHD5, ELAPOR1, QPCTL, VPS33A, ARL11, HEATR3, EXOC3L2, EYA3, EEF1A1, AK3, DENND5B, ZNF665, MROH6, GLRX3, CASP10, ZNF285, NOCT, NF2, SCAF11, TMEM223, RBSN, STK35, ANO7, ZNF773, WSB1, GEMIN6, NIBAN1, CRCP, IFRD1, PRXL2A, ARSK, G3BP1, CMKLR2, TXNL4B, TUBD1, ZNF721, GMCL1, GNE, DRAXIN, AKT2, NT5DC1, ZNF827, RPL36A, INKA2, ZNF626, TSPAN14, MRPL48, HIGD1A, FKBP5, FKTN, BCKDHB, PSMD5, HM13, STRIP2, HYCC2, TXNDC11, JHY, AADAT, IL11, PTPN14, RABL2B, POLH, ZNF708, ZNF501, WDR73, SRD5A3, POLR1A, USP13, TERF1, ME2, SLC2A6, FHDC1, RBM8A, CGAS, TASL, CFD, ZNF791, KNL1, NAIP, TMOD2, ZNF789, ITGA8, BNIP2, ARNT, CPT1A, CEP126, RNF141, ILDR2, TMEM67, HPSE, ZNF101, COX15, TMPRSS3, RAB11FIP4, PLPP5, SLC35D1, MFSD12, TBL1XR1, PLEKHB2, LSM11, METTL2B, WDR5, FBXO27, TIGAR, ZNF440, SGO1, ZDHHC3, PAQR5, COPS2, PLIN3, MYO6, IDH2, MPPE1, ZNF454, FAM168A, SNAP29, SGCB, INPP5B, ACOT11, STK4, TCEANC2, SUMF2, ERO1A, GGPS1, DNAJC16, PATJ, LRPAP1, ZNF845, ZNF461, RBBP9, PPFIBP1, NECTIN1, NXPE3, MED21, PGAP2, GINS2, RSKR, GPC6, MISO1, DDHD1, FNIP1, PDZD7, DHODH, MCCC2, ALDH8A1, ZNF418, SAMD5, PBLD, TEP1, GSR, ZNF749, PNMA8A, LRRN4CL, MOCOS, ADAP2, ANAPC16, CWF19L1, SLC35D4, MED6, SLU7, RFWD3, CRPPA, ZNF652, ELMOD1, NUSAP1, SLC25A45, RPL23, MESD, RLIM, ZNF701, APOL1, ANKRD52, SSH1, EID2B, TADA2A, ETFBKMT, ANKRD36, SLC12A6, PCBD2, STX3, SPECC1, PIGW, TOR1AIP1, LDB3, MRPS21, SYAP1, NUP58, CASP8AP2, FAM120C, PNO1, BDH1, REL, PRELP, LLPH, ZNF136, ZNF737, DHFR, SFMBT2, SPATS2, CEP104, RSL1D1, STEAP2, RFT1, TRIM16, MANSC1, CYCS, BORCS7, TTC21B, GGCX, RUBCN, NFAM1, ZSWIM1, SLC35E1, IFNAR1, ZNF43, ALDH6A1, SLC12A8, MCM4, EMC3, SPTLC2, ZNF556, BCAS4, DDOST, MEFV, NAPEPLD, MYO3B, FANCD2, HELZ, SINHCAF, STEEP1, FBXL4, ATM, ZNF493, RAD23B, COX18, MPHOSPH9, CCDC97, JAM2, METTL2A, HBS1L, TUBGCP5, PRKAR2A, MCM8, DCP2, WDR31, SLFN12L, ABHD11, METTL21A, DOP1B, CD82, MFN1, CD99L2, SFXN1, CDCA7L, DNAAF10, GDE1, SSTR2, DESI1, GOSR1, COA8, RPL13, OPTN, AEN, MTCL2, FAABTP, DDX52, CCBE1, COQ6, KLHL27, PHF20, SCN3B, TMEM44, MAP1LC3C, CTH, MIGA1, OR51E2, PNPT1, STMP1, TNFSF10, ACBD4, ZNF496, PGAM5, GTPBP4, ABHD2, ZMYM5, GTPBP10, DDX46, PTGES3, NDUFC2, ZNF790, COQ10B, EPG5, C6orf132, SAMHD1, ZNF891, PSMB2, SPCS3, SMYD4, C15orf40, CHRNB1, OPA3, CTC1, UQCRQ, MRI1, PAK2, ZNF655, XRN1, SNX22, MTR, ZNF470, HSDL1, GLG1, SWAP70, RIC8B, ODF2L, ZNF714, THAP5, PTAFR, TCEA3, MILR1, LRRC3, GALM, GTF2H5, CMBL, ARPIN-AP3S2, NUMBL, ACSL6, GSTCD, LPGAT1, PSPH, CRTAP, CYP20A1, NUP155, RNF207, C2orf72, RHOJ, RBL1, FNDC3B, CHRAC1, CRLF3, SLC35E4, SFXN5, KIAA0586, RTN4IP1, JMJD6, LPP, XIAP, B3GNT3, SPTLC1, UTP20, ZNF526, ZNF250, PDP2, PHACTR4, ZNF154, MTDH, TGM2, EFHC1, LRRC28, ZNF793, ABHD17B, SLFN13, MIER1, JAK3, RHOF, CBX5, UTP6, HINT1, CHST5, ZNF486, RPL37, RFC1, RUFY2, MPV17L, STAT5B, ENOSF1, TOR4A, USP54, KIF3A, ZNF713, TIMM50, APOBEC3D, LIAS, ZNF207, CCNG1, BMAL2, DHDDS, UGGT1, TMEM52B, PPIA, PRKAA2, VSTM4, ZNF69, CYB5B, ZKSCAN1, NUAK2, PPIL6, PCYT2, IRGQ, GPR65, NBPF15, PTGIS, BCL10, TRAF3IP2, ANKDD1A, MIGA2, CLNS1A, NDUFAF7, NIT1, SLC25A32, DMAC2L, LRP10, TIMM29, KPNA4, MDM2, TMEM220, TP53I11, SCD5, RIPOR2, TRMT2B, URB1, PPP1R13L, MEAK7, DDX6, PURB, LITAF, PLEKHA2, PDE6A, CENPH, CIITA, PUS10, IRAK4, MYO1C, SLC60A2, IMPACT, POLR2J3, ALG10, FECH, NOM1, RMND1, TMEM33, FLVCR1, TOP3A, DUSP19, CFAP418, TMEM38A, NT5DC3, IYD, MAP3K13, KREMEN1, NIP7, TGOLN2, GPR155, KIAA1143, SIKE1, MLEC, FAM229B, SIGLEC11, KIF1C, GATD1, ZNF121, SLC25A15, GUF1, ORAI2, TBXA2R, USP28, TMEM106A, TLR10, FADS1, PLEKHG1, MAPDA, ZFP14, LIMD1, NDUFA10, CAMLG, TPM3, THOC5, ZNF562, NFKBIB, YY1, PDCD7, FGD6, STMN1, NSL1, FRMD3, ZC3H12D, MPC2, KIF6, MYLK3, ALPK1, ENTPD4, DENND2C, ACBD5, CDS2, KIAA0825, CACUL1, ACTR5, EEF2K, SLC35E3, SLC25A51, SLC35A3, TEAD1, MAN2A2, GNB4, TRIM66, EGR3, ANKEF1, EVI5, COG8, RAB3B, DAPP1, GARIN1A, ZNF485, KRIT1, TOR1AIP2, GNL3L, GRK3, ZNF74, CFLAR, TANGO2, CIPC, GNPNAT1, ARPC4-TTLL3, SGK3, ZNF417, SERBP1, ZFP64, TMEM192, JRK, METTL6, PLEKHA5, FHAD1, DNAJC22, PAQR8, ATP1B2, IFT22, TNFSF9, CD84, CASP8, SMAD9, OSTM1, ZNF594, ATP8B2, SEC14L4, NAGK, USF3, IDS, DCAF8, LAMTOR3, PAFAH2, CCAR1, HTR3B, RUFY3, ERAP1, TTPAL, LLGL1, MACF1, KCNE3, MTFMT, YAF2, CHEK1, CAMK1D, ITGAX, ZNF91, TFDP2, CRTC1, NFX1, NMT2, SNRNP48, BICDL1, CENPL, EMCN, NUFIP2, UQCR11, CPPED1, FGFR1, FKBP9, SMU1, KRABD4, KLHL6, PIGX, C5orf24, CCP110, CHST6, ATAD3C, NDUFS1, RNF125, ERCC4, NPLOC4, CSNK1A1, CEP41, GINS4, EHD2, ARSD, LAMP3, CCNYL1, CNBP, DDX19A, ZC3H6, ZNF264, OSGEPL1, HEATR5A, SLC2A11, ELP2, TENT2, DRAM1, ZNF623, ZNF34, FTO, TAF13, LILRA6, TM7SF3, PDE11A, ZNF37A, EFCAB11, CEP78, MTO1, DSEL, GK5, TMEM50B, STK32A, IVD, SPG7, GNB5, RAD51, ADAM19, ZNF619, NIPAL3, APOOL, CDC6, VPS13C, LZIC, TTPA, ARHGAP11A, YME1L1, ZNF7, ZNF780B, CCDC125, FITM2, C9orf85, LGSN, TP53, CARD8, ACER3, L2HGDH, ATOX1, C21orf58, H6PD, ZNF135, GSK3B, ATP5PB, SLC25A43, GUCY1A1, TRIM46, SLC31A1, TMEM156, APOLD1, GXYLT2, TFAM, MIS18A, WDR82, MAN2B2, CBL, BCAS1, TMEM268, SSR3, PSTPIP2, MOAP1, MELTF, ATP6V0A2, RBM4, P3H2, HCAR1, CDC40, UBASH3B, PIGM, FOXRED2, DHTKD1, DDX51, PRRT3, USP45, NSRP1, LURAP1, TPMT, PECAM1, NPHS1, RAB36, ACOT13, SRARP, SCAMP4, ZNF662, DBR1, GTF2H2C, CALCOCO2, PAPLN, ATP6V1A, PRELID2, ITIH5, SGPP2, ZNF260, TTL, ZNF491, H2AZ2, PKNOX1, ACOX1, SYNJ2BP, FBXL18, ALG1, PEX13, DENR, TCAIM, ZNF785, RP2, CCDC122, MTRF1, RPL27A, SLC35E2B, GNG4, IRAK2, PPP1R3E, UPK3BL1, CRYZL1, CCDC69, TADA3, SIRAL2, ADGRE2, SOD2, AQP6, PDE4C, GRWD1, MREG, STX12, CTSS, ADCY1, ZNF329, EXOSC2, DIO2, ISY1, TERF2, PGK1, AAK1, LANCL1, PNMA2, RAB29, RPS27L, CENPN, MATR3, ATXN3, ORC2, STON1, SHPK, NDRG3, TRPM7, PROM2, SLC11A2, FBXL20, HOGA1, ZNF70, SYNRG, ZNF677, ALG9, SHE, ZNF568, EAF1, CLDN18, LYNX1, SRFBP1, ALG10B, PSMD12, SLC2A5, LY75, TNFRSF10A, RSU1, GTPBP3, IL17RD, UNKL, CHRNB4, BIVM, TTF1, GINS1, MEGF8, BPNT2, TBC1D15, SSBP2, TMC7, LYRM7, CBFA2T2, SNX20, LNPK, ZNF500, SFR1, HARBI1, ZNF566, MRPS25, ANKRD16, FBXO48, MECR, APOL6, ASPA, PRRG4, NXN, YPEL1, HAUS2, ATP1A2, TRMT9B, NFATC2IP, TGS1, ZNF544, DCAF16, MRO, TMEM231, NKIRAS2, SRP9, CEP97, LTO1, LMAN1, STK10, MRPL52, GATC, FASTKD2, ZNF620, SOX4, VSIG1, RPS29, XTBD1, GPALPP1, C1GALT1, CDC5L, DHFR2, MON1B, RINL, TSLIG1, UQCC3, PLCD3, ENSA, OTUD7B, ACTMAP, EIF3I, KCTD10, PIGO, P3H4, CDAN1, DNPEP, TRIM65, SLC25A23, ZNF527, STAT2, FZD3, TMEM164, TATDN3, MED18, MED29, TSPAN31, TMEM53, SPATS2L, FGD2, CLEC17A, SMIM7, PCYOX1, UTP14C, NICN1, FAM76A, ZNF813, SLC68A1, CLSPN, TMEM130, ZSCAN2, SOAT1, SYT11, CYB561D1, EXOC5, AK1, BPNT1, DZIP1, GFPT1, KRI1, MSRB3, RNF103-CHMP3, EIF3L, PLA2G12A, ZFP30, ARSB, VKORC1L1, TSNAX, PGAP1, DCAF11, VPS53, SPIRE2, CLN8, ZNF431, ZNF234, TMEM237, PGPEP1, TRIM38, PTPA, ZC3HAV1, C1RL, ADAT1, ASB16, SAXO2, ARSL, NBPF9, HELLS, SLC12A3, NCMAP, TLCD2, KIAA1755, ZNF841, BST1, RAB11FIP1, TXNRD1, ICOSLG, CLMN, AFMID, NFAT5, ZNF621, HSPA5, SYPL2, ZNF774, SDHAF4, LRCH3, PJA2, KLRG1, NDUFV3, CRK, SLC16A4, TMPO, PTK6, PNPO, MOB3A, HAUS3, AKIP1, APOBEC3F, CCR5, PPM1L, ZBTB40, LYRM2, AKAP5, DTWD2, KIAA1958, ZNF557, C3orf70, ZNF555, CLEC7A, FARSB, RSPH3, MRPL28, GGA1, POLR1B, GMEB2, VHL, NAA40, NAA50, FBXW8, KBTBD12, PLEKHG2, ZNF764, QNG1, ACOT9, EMC1, SLC9A7, KPNA6, PUM2, ARHGAP26, TRIOBP, SAR1B, GTF2F1, MRPS10, TCTA, DENND6A, TTF2, RPS20, TDRD1, ZNF517, FBXO9, LRRC47, POLR2D, RWDD1, NUBPL, MRPL19, IL17RA, RBM19, CCDC30, NBPF10, CHST12, CCDC120, ZNF552, RMND5B, TMEM41B, SMIM14, AP5S1, BRCA1, THG1L, MTPAP, EIF2S1, MFSD11, RAD1, PCLAF, ZNF554, CASS4, ZNF625, GLDN, TRIM13, PNPLA3, FADS6, HOOK3, GPR132, ZNF766, S100PBP, CYB561A3, GCNT2, RBM3, THEM4, ZNF696, TRAPPC13, AP1S3, SH3BP2, SNAP23, DTD2, NDUFB6, IL27RA, ZNF786, SAV1, SNAPC3, PLEKHJ1, IKZF3, TGIF2, FXN, FOXP4, IRAK1, APOBEC3C, FRMD8, MCTS1, ZNF468, CILK1, ZNF343, COQ7, C11orf58, PRKCI, PHKB, MRNIP, SPRYD7, TRIP11, RFLNB, ENAH, QSOX1, AS3MT, KIF3B, MRPS11, GBP6, SPAST, RASA4, RMDN1, TADA2B, MDM4, RPL28, ICA1L, MIS12, SUGP2, LRRFIP1, ZNHIT6, RHOA, ATL3, GBP4, CA13, LAX1, CCL22, DNAJC30, THNSL1, RABIF, AP3M1, LAT2, ARMC10, TIRAP, SMC5, ATG14, BAG5, DBT, PRRC2B, DNM1L, PPP4R3B, PVR, LIN52, CCL28

Column: srep23226-s3.xls-output_genelist2matrix_txt-Annotation
Caption: Supplementary Dataset 2
Genes (92): GLI1, ZNF669, NARF, MRM2, NEK4, NCSTN, ZCCHC10, TOR1B, ZNF358, PATJ, SPAG9, PPIL3, C22orf39, SUMO1, TTLL3, ZSCAN30, MROH7, TROAP, SHC1, ARSD, MORN1, UBE2J2, CEACAM1, EML2, FRRS1, TRIM5, ZNF429, ARL6IP4, BLCAP, CDK13, DOCK4, DMAC2, CLN3, IL12RB1, SORBS1, SRP9, RNFT2, PGAP2, COPA, UTP14C, CACNA1D, PODXL, IFI30, ZNF121, MUC20, AZIN1, SPTAN1, ANKRD26, RHOA, ZNF91, SON, COG3, GSTM5, ALDH3B2, NOS3, ISCA1, TOP6BL, BPNT1, ZNF587, TCF25, SH3BP2, ACBD4, SELENON, TMEM14B, TMEM63B, SLC19A3, CSAD, SLC38A6, SUMF2, CCNI, SNX11, KCNMA1, MANBA, RAB2B, ANKDD1A, DACT3, AP1S3, EMC3, C6orf132, FBF1, CYFIP2, MTRF1, ZNF714, MED21, DFFB, IGFBP7, CHFR, RPP30, ARHGAP8, TMEM230, GIPC1, FLNA

Column: srep23226.nxml--GENE
Caption: both directions of change were observed in the editing sites of MDM4 and CASP8 (**Table 2**)  Summary of 3′ UTR editing change directions in COSMIC Cancer Gene CensusMDM2MDM4TP53ATMVHLCASP8IDH2BRCA2ERCC4
Genes (9): TP53, MDM2, CASP8, IDH2, BRCA2, VHL, MDM4, ERCC4, ATM
